Paper: PMC3523582
Source: Rummagene, which extracts columns of genes from supplementary tables. Genes are given as human symbols even where the study used another organism, and not in the table's order.

Column: OXIMED2012-824275.nxml--Gene; OXIMED2012-824275.nxml--Unnamed_0
Caption: in mtDNA genome caused amino acid substitution in the 16 cybrids (Tables 3 and **4**)  Summary of changes in each gene in each haplogroupND2ND3ND4ND4LND5ND6CytbA15326GCOICOIIATPase6ATPase8
Genes (10): MT-ATP6 MT-ATP8 MT-CO1 MT-CO2 MT-ND2 MT-ND3 MT-ND4 MT-ND4L MT-ND5 MT-ND6
